Paper: PMC7281644
Gene lists read by software from the paper's tables and supplementary files (Rummagene). Names were converted to human gene symbols, whatever the organism studied; row order is not kept.

Column: v1.xml-Table_3-Chemokine
Genes (34): CCL1, CCL11, CCL13, CCL15, CCL17, CCL19, CCL20, CCL21, CCL22, CCL23, CCL24, CCL25, CCL26, CCL27, CCL3, CCL7, CCL8, CX3CL1, CXCL1, CXCL10, CXCL11, CXCL12, CXCL13, CXCL16, CXCL2, CXCL5, CXCL6, CXCL9, IL10, IL16, IL1B, IL4, IL6, MIF
